Source: Rummagene, which extracts columns of genes from supplementary tables. Genes are given as human symbols even where the study used another organism, and not in the table's order.

Genes (124): HMX1, OSR2, GATA2, IKZF3, HOXA6, FERD3L, NR1I2, GLI3, EMX1, BCL11A, LHX9, LBX2, ASCL4, HOXB1, ZNF70, SALL3, TFAP2A, PROX1, BHLHA9, ZFP42, EVX1, ZNF350, IRX6, TBX20, ZNF320, HOXB6, HOPX, EBF1, IRX2, ZNF662, PEG3, CREB3L3, MSX2, IKZF1, HOXD9, DMRTA2, JUN, VSX2, HOXC8, NR1H4, NR2F2, NR2F1, ALX4, CEBPD, NR5A2, ZSCAN22, PDX1, IRX1, ATF3, HOXC9, ONECUT1, TSHZ3, TBX3, HES2, PITX2, HOXA1, ZNF331, TFAP2C, ZNF600, HOXA2, HOXD4, BHLHE23, HOXC6, PAX2, OLIG3, ISL1, TCF23, RORC, BARX2, VAX1, SALL1, ARID3C, PAX1, SPIB, OSR1, ZNF354B, DPRX, HNF4G, PAX3, TFAP2B, HOXA4, MYB, SIM1, IRX3, HELT, HNF4A, RBPJL, FOXF1, DLX5, IRX4, TBX5, HOXC10, FOXD2, NKX2-1, HOXA11, HOXC4, NR5A1, HOXD10, TBX1, HES1, HES4, TAL2, ZNF468, JUNB, NEUROG3, OTX2, ISX, ZNF551, HOXC11, THAP11, HNF1B, GCM2, TFCP2L1, ZIC1, WT1, GCM1, ZNF101, HOXA3, FOXC1, CEBPE, SOHLH1, DLX4, GFI1, VENTX
Column: 41467_2020_20001_MOESM4_ESM.xlsx-Sheet1-Supplementary_Data_3_Transcription_factor_genes_covered_by_tissue-specific_5hmC-modified_genes_or_tissue-specific_expressed_genes

Genes (355): HMGA2, FOXA2, ZSCAN10, NPAS4, GATA4, FOXB2, KLF1, HES6, HOPX, IRX3, ZNF80, NKX3-1, FOXD2, TBR1, BHLHE22, GRHL3, HOXB4, RAX2, EVX1, ZNF578, HMX3, CASZ1, OTX2, GFI1B, MAFA, BHLHE23, ETV2, ATF5, PHOX2B, FOXI1, DMBX1, GATA6, ZNF541, MYOD1, HOXD9, PAX5, FEZF1, ZFHX4, POU6F2, PRDM8, HOXC6, ARGFX, DMRTB1, ZBED2, EBF4, MIXL1, ZNF546, HOXC12, MYBL2, ZBED3, MEOX2, ZNF98, RORB, ZNF467, IRF4, HEYL, POU3F1, FOSL1, RAX, BMAL2, GATA5, SOX15, PGR, TCF7, PAX4, NPAS3, ESRRB, FOXP2, KLF15, EMX1, FOSB, LEUTX, HOXA2, PTF1A, HOXB9, PAX1, TOX3, RFX4, ZNF560, ISL2, SOX8, EBF2, CREB3L3, EN1, EMX2, NKX2-6, GSX1, GBX1, DRGX, LHX1, SIX3, MLXIPL, NKX1-2, POU4F3, ZNF556, GLI3, ZNF689, HES7, ZIC4, ZBTB8B, HLF, LHX5, POU4F2, PRDM14, MYRF, TFAP2D, ZSCAN4, ESRRG, POU2F2, ZNF729, PHOX2A, OVOL1, ZIC1, NKX2-1, GSC, NR4A2, HOXA4, LHX2, RORC, TPRX1, CEBPA, MYBL1, NR6A1, POU5F1, ETV4, PROX1, NR1D1, TSHZ3, E2F7, MAFK, OLIG1, SP7, NR2E3, OVOL2, SALL3, PRDM6, MSX2, CRX, HNF1B, MYOG, SOX30, ZNF695, LBX2, SALL1, HELT, VAX1, AIRE, MYF5, ARID3C, ETV3L, MYCL, SOX10, CEBPE, MEIS3, PEG3, ALX1, DUXA, LMX1B, NEUROG3, PAX7, DLX5, ZNF730, PRDM13, DPRX, OTP, INSM1, ZFAT, PURG, CREB5, ASCL5, FOXH1, PAX2, RFX6, TWIST1, NEUROD4, NKX2-2, WT1, NFE2, RFX2, FIGLA, HAND2, FOXI3, SOX1, ZIM2, ZNF76, ATOH8, SIX2, FOXF1, MYT1L, OSR1, FOXL2, NPAS1, CXXC1, ZNF483, GRHL2, MESP1, ASCL2, NEUROD6, BARHL1, HOXC8, HOXD3, LYL1, TLX1, TP63, STAT5B, GLI2, GCM2, FOXQ1, OSR2, LMX1A, DMRT2, OTX1, DNMT3A, GBX2, E2F2, DMRT1, DNMT3L, HEY2, SOX11, IRX1, NEUROD1, BHLHA15, EN2, ZNF273, FOXG1, HMX2, AHRR, NOBOX, EGR2, ZFPM2, RBPJL, POU4F1, TCF21, HOXC4, FOXC2, SOX7, HOXC10, ZNF487, DBX2, HOXA9, NKX6-1, GLIS1, HOXC9, NEUROD2, NKX2-5, HOXD12, NANOGNB, ZNF280A, ZNF716, SNAI1, GFI1, TAL1, TFCP2L1, POU5F2, POU5F1B, ZNF554, ZNF732, FERD3L, ZNF280B, HOXB2, BCL11B, TFAP2A, NR1I3, ZNF117, E2F8, INSM2, SIX4, ARID3A, TCF15, HOXD4, ASCL3, SALL2, HMX1, SPDEF, HIVEP3, ZNF676, HOXA7, YBX2, VDR, ZNF683, TLX3, VSX2, ESR2, MEOX1, HOXA6, EGR4, LBX1, FOXD3, ZIC5, ZNF114, EOMES, PAX8, ZNF107, SALL4, ETV7, TBX18, IRX5, OLIG3, LEF1, HOXA1, HOXB5, ASCL1, RUNX3, ZFP2, ZIM3, HOXB3, DMRT3, HSF5, ZNF534, NEUROG1, ZNF827, EVX2, LHX8, GCM1, SHOX2, TCF23, MESP2, FEV, PITX3, GATA3, FOXA1, PSPC1, NEUROG2, SIM1, ASCL4, IRX6, HOXA11, POU1F1, HOXD13, SOX21, DMRTC2, FOXE3, CREB3L1, SCRT2, CSRNP3, FOXE1, ST18, NKX6-3, HIF3A, PROP1, NHLH2, L3MBTL1, MYCN, ISL1, SP9, PITX1, IRX4, TBX15, ZNF726, NKX1-1, ZNF492, POU2F3, HOXB6, GLIS2, NR1H4
Column: 41467_2020_20001_MOESM4_ESM.xlsx-Sheet1-Unnamed_1

Genes (64): GLI3, FOXF1, LBX2, GFI1, FOXD2, TFCP2L1, ASCL4, ISL1, HOXB6, SIM1, CREB3L3, HOXC9, OLIG3, HOXD4, ARID3C, TFAP2A, RORC, HOXA4, OSR2, IRX6, ZIC1, OSR1, VSX2, PEG3, HOXD9, PAX2, GCM2, BHLHE23, WT1, OTX2, DLX5, NKX2-1, EVX1, DPRX, FERD3L, SALL3, HOXC10, NR1H4, IRX4, VAX1, HELT, RBPJL, PROX1, HOXC4, NEUROG3, HOXA1, HOXA6, HOXA11, IRX3, HOPX, HOXC8, CEBPE, EMX1, HOXA2, TSHZ3, MSX2, GCM1, IRX1, HOXC6, HNF1B, TCF23, SALL1, HMX1, PAX1
Column: 41467_2020_20001_MOESM4_ESM.xlsx-Sheet1-Unnamed_2

Paper: PMC7710742
